Paper: PMC11430222
Source: Rummagene, which extracts columns of genes from supplementary tables. Genes are given as human symbols even where the study used another organism, and not in the table's order.

Column: biomimetics-09-00575.nxml-Table_A2-Fun; biomimetics-09-00575.nxml-Table_A3-Fun; biomimetics-09-00575.nxml-Table_1-Unnamed_0
Genes (7): F3, F8, F9, F5, ATP5PF, F2, F7
